Paper: PMC2867836
Source: Rummagene, which extracts columns of genes from supplementary tables. Genes are given as human symbols even where the study used another organism, and not in the table's order.

Column: v1.xml-TABLE_1-GENE
Genes (20): BCL2 CALD1 COL8A1 DSCAML1 FNDC3B GABRG1 GBF1 GRM1 IRAK1BP1 MCCC2 PDE4B RPE65 RYBP SLC22A1 STX3 TLK1 TLX2 UNC5CL VPS26A ZNF148

Column: v1.xml-TABLE_3-GENE
Genes (19): ABCG1 B3GALT2 BCL2 CR1 CUL3 EGFR EYA3 FAF1 FGF12 FLG IRAK1BP1 KLF12 LPIN1 PIK3C2A SLC24A3 SMAD1 SMN1 SRSF3 TRA
